Gene lists read by software from the paper's tables and supplementary files (Rummagene). Names were converted to human gene symbols, whatever the organism studied; row order is not kept.

Genes (9): TP53, CHEK2, DNMT3A, TET2, SF3B1, ASXL1, PPM1D, JAK2, SRSF2
Column: 41588_2026_2752_MOESM4_ESM.xlsx-Supplemental_Table_4-Unnamed_1; 41588_2026_2752_MOESM4_ESM.xlsx-Supplementary_Table_5-Unnamed_3

Paper: PMC13649601
